Source: Rummagene, which extracts columns of genes from supplementary tables. Genes are given as human symbols even where the study used another organism, and not in the table's order.

Genes (8): ACTB ACTG1 ATRX DYNC1H1 HERC2 PPP2R1A TUBA1A YWHAE
Column: jcm-09-00274.nxml--Protein_Abbreviation
Caption: DYNC1H1 [50], HERC2 [51], PPP2R1A [52], TUBA1A [53,54], and YWHAE [55] (Figure 6 and **Table 3**)  List of LRRK2 binding partners associated with intellectual disabilityACTBACTG1ATRXDYNC1H1HERC2PPP2R1ATUBA1AYWHAE

Paper: PMC7019335
